Paper: PMC9912691
Source: Rummagene, which extracts columns of genes from supplementary tables. Genes are given as human symbols even where the study used another organism, and not in the table's order.

Column: 40104_2022_821_MOESM1_ESM.docx-1-Associated_gene_name
Caption: MGI database, we found one gene disruption (Mfge8) and five transgenic mouse models for Lao**1**  Additional file 1: Table S1. Genetically modified mouse models associated with mastitis (MGI). Table S2. Associations between genotypes and mastitis related traits (mostly SCS) in dairy ruminants. Table S3. Candidate genes differentially expressed during mastitis
Genes (130): ACOT2 ACOT4 ADAMTS3 ADGRB1 ADORA2A ALCAM APP ARHGAP39 ATF7 ATG16L2 ATXN7L3B C1QTNF3 C3 C6 C7 C9 CARD6 CCL5 CCNB1 CCR2 CD14 CHD1 CLU CSNK1G3 CTLA4 CXCL8 CXCR2 CYP11B1 CYP2R1 DAB2 DAPP1 DCK DEFB119 DEFB129 DEFB4A DPP4 EPS15L1 FADS2 FBXL7 FOS FOXK2 FOXL2 FREM2 FYB1 GAS1 GC GHR GPAT3 GRIK3 HSPA1A ICOS IDH1 IFI30 IFIH1 IFNGR1 IL10RA IL17A IL17F IL1RN IL31RA IPO11 ITGB2 ITGB6 ITPRID2 JAK2 JCHAIN KLHL29 LIFR LRIT3 LY6D LY6K LY75 LYNX1 LYPD2 MAP4K4 MAPK1 MARCHF3 MAST3 MBL2 MTHFR MX2 NDUFS6 NFATC2 NPFFR2 NR4A2 OSMR OTUD3 OXCT1 P2RY6 PACRG PCDH7 PDGFD PHACTR3 PLOD2 PLXNC1 PREX1 PRLR PSCA PTGER4 PTK2B PTX3 RAD17 RARA RASGRP1 RICTOR SCARA3 SGK1 SLC4A4 SLC9A8 SLURP1 SLX4IP SOCS2 SPI1 SPP1 STAB2 STAT3 STAT5B SYK THEM6 TLR2 TLR6 TNF TNFRSF21 TRAPPC9 TSNARE1 TXNRD2 VEPH1 VNN1 VNN2 WDR11
